Paper: PMC13562588
Source: Rummagene, which extracts columns of genes from supplementary tables. Genes are given as human symbols even where the study used another organism, and not in the table's order.

Column: 41598_2026_53367_MOESM1_ESM.docx-0-Compound
Genes (6): CD4, CD5, CD6, CD7, CD8A, FOXG1
